Gene lists read by software from the paper's tables and supplementary files (Rummagene). Names were converted to human gene symbols, whatever the organism studied; row order is not kept.

Genes (5): HLA-A, HLA-B, HLA-C, HLA-DQB1, HLA-DRB1
Column: medi-104-e46427.nxml-Table_2-Locus

Paper: PMC12708184
